Source: Rummagene, which extracts columns of genes from supplementary tables. Genes are given as human symbols even where the study used another organism, and not in the table's order.

Genes (97): ABCA6, ADAMTS2, AEBP1, ANGPTL2, ANTXR1, BEX3, BGN, BICC1, C1R, C1S, CALD1, CD248, CDC42EP5, CDH11, CFH, CHN1, CLMP, CNN3, COL1A1, COL1A2, COL3A1, COL4A2, COL6A1, COL6A2, COL6A3, COLEC12, CPXM1, CTHRC1, CTSK, CXCL12, CYP7B1, DCN, DDR2, DPT, ECM1, EFEMP2, EGFL6, EMILIN1, FAM20A, FBLN1, FBLN2, FMO1, FNDC1, FRMD6, GLT8D2, GPM6B, HMCN1, HTRA1, IGFBP4, ISLR, LAMB1, LAPTM4A, LGALS1, LGALS3BP, LRP1, LTBP1, LTBP2, LUM, MDK, MFAP2, MFAP4, MME, MMP11, MMP2, MRC2, MXRA8, NNMT, NT5E, OLFML3, PCDH18, PCOLCE, PDGFRA, PDGFRB, POSTN, PPFIBP1, PPIC, PRRX1, PRRX2, PTK7, PTN, RAB13, RARRES2, RND3, RUNX1T1, S100A13, SELENOM, SERPINF1, SERPING1, SSPN, THBS2, TMEM158, TPBG, TPM2, TUSC3, TWIST1, TWIST2, VIM
Column: Table_1.xlsx-Supplementaltable1-Unnamed_22
Caption: unique cell type while the latter can occur in multiple diverse cell types ( **Supplementary Table S1**)  Click here for additional data file

Genes (91): ACTG2, ADTRP, AICDA, ARG2, ARHGDIB, ARID5B, ATP5IF1, BATF, CACNB2, CADM1, CALM3, CARD16, CD177, CD2, CD28, CD79B, CORO1B, COX5A, CTLA4, CXCL13, CXCR6, DIRAS3, DLGAP1, DNPH1, DUSP16, F5, FANK1, FOXA3, FOXP3, FRRS1L, GADD45A, GALM, GAPDH, GMFG, GNG8, HACD1, HINT1, HLF, HTATIP2, ICA1, ICOS, IGFL2, IL2RA, IL32, INSM1, JPT1, KIAA0319L, LAIR2, LAYN, MAF, MAGEH1, MARCHF3, MYL6, NCOR2, NDUFV2, NMB, OSBPL6, PFN1, PGM2L1, PKM, POU2F2, PPM1N, PRDX2, PTGIR, PTPRR, PVALB, RGS10, RORA, RTKN2, S100A4, SATB1, SLC1A1, SMS, SNX9, SOD1, SPATS2L, SPOCK2, TBC1D4, TESC, TIGIT, TNFRSF18, TNFRSF1B, TNFRSF25, TNFRSF4, TNFRSF8, TSHR, TTC39C, YWHAB, ZC3H12D, ZG16B, ZNRF1
Column: Table_1.xlsx-Supplementaltable1-Unnamed_23
Caption: unique cell type while the latter can occur in multiple diverse cell types ( **Supplementary Table S1**)  Click here for additional data file

Genes (207): ABCA6, ACTG2, ADAM12, ADAMDEC1, ADGRG3, AFDN, ANKRD33B, ANXA2, APLNR, APOC1, AQP9, ARHGAP9, ASPM, ATP5IF1, BAZ1A, BCL11B, BCL7A, BMP2K, BRI3, BTG2, C1QA, CAPNS2, CAVIN1, CCL21, CCL5, CCN1, CD163, CD200, CD68, CD69, CD83, CD8A, CDC20, CLDN3, CLEC14A, CLIC3, COL1A2, COL4A1, COL4A2, COLEC12, COXFA4L2, CPA3, CPXM1, CSTA, CTSB, CTSW, CXADR, CXCL2, DCD, DEPDC1, DNASE1L3, DNASE2, DRC9, DRD4, DSE, DTHD1, DTYMK, EAF2, EBF2, EFNA5, EGFL7, EOMES, EPHB1, FAU, FBLN1, FCER1G, FGF7, FSCN1, G0S2, GAS6, GBP5, GFPT2, GIMAP7, GJA4, GJC1, GMFG, GNLY, GPM6B, HBD, HES2, HLA-DPA1, HLA-E, HMCN2, HMGB1, HNMT, HYAL2, ID4, IDO1, IER3, IFIH1, IFIT1, IFITM2, IGFBP7, IGSF6, IL27, IL4, IL7R, INSM1, ITGAX, ITIH3, JCHAIN, KEL, KLF6, KLHDC8B, KPNA2, KYNU, LAMB1, LGALS9B, LIPA, LUM, LYN, LYSET, MFAP5, MMP2, MPZL2, MX1, MYO1B, MYOD1, NCOR2, NECTIN2, NFIA, NPC2, NPW, NSD3, NTN4, OSBPL6, PALMD, PCDH12, PCDHB14, PCLAF, PCOLCE, PDE3A, PDGFRA, PDLIM3, PDLIM4, PDLIM7, PHLDA1, PHYHD1, PKM, PLA2G7, PLAAT4, PLAC8, PLEK2, PMEPA1, POU2F2, PPA1, PRDM1, PRDX1, PREX2, PRSS23, PTGIS, PTPN3, RAVER2, REL, RGS2, RGS5, RIPOR2, RNASE6, RNH1, S100A14, S100A16, SAT1, SCARB2, SCD, SCIMP, SELE, SERPINA1, SGO1, SH2D1B, SLC22A23, SLC22A3, SLC4A11, SLC7A7, SMAD1, SNX9, SSR3, STC1, TAFA2, TBC1D30, THBS1, THSD7A, THY1, TIE1, TINCR, TMEM158, TMSB4X, TNC, TNFAIP2, TNFRSF25, TNFRSF4, TNFRSF9, TNRC6B, TRIB1, TRIM22, TSPAN13, TUBA1B, TUBA1C, UBD, UBE2C, UBE2F, UBE2S, UNC5A, USP27X, VCAN, VPS37D, WFDC1, ZNRF1
Column: Table_1.xlsx-Sheet1-Supplementary_Table_S1_Ranking_of_top_100_most_associated_genes_in_each_GEP
Caption: unique cell type while the latter can occur in multiple diverse cell types ( **Supplementary Table S1**)  Click here for additional data file

Genes (205): A2M, ABCA1, AHI1, ANXA5, APOBEC3B, APOE, AQP3, AREG, ATM, BATF, BGN, BTG3, C1QC, C1R, C1orf54, C5AR1, CADPS, CALD1, CALR, CAPG, CAV1, CCL22, CCNA2, CCNB1, CD177, CD3D, CD80, CD82, CD93, CDC20, CDCA5, CDCA8, CDKN1A, CDS1, CEBPB, CEMIP, CLEC4E, CNN1, COL15A1, COL17A1, COL4A2, COL5A2, COX4I2, COXFA4L3, CSF2RA, CTHRC1, CTSK, CTSS, CXCL11, CXCL13, CYB561A3, DDR2, DEPTOR, DMXL2, DST, DUSP26, EDNRA, EFEMP2, EFNA3, EID1, EIF4A2, ENPEP, EPS8, EVL, EXD3, FABP5, FAM167B, FAM3C, FCGR2A, FCGRT, FCHSD2, FCMR, FGFR2, FILIP1, FNDC1, FOXP3, FPR2, FRRS1L, GAPDH, GCHFR, GJA1, GPRC5B, GZMA, H2AZ1, HAMP, HAVCR2, HBEGF, HCAR3, HLA-DOB, HLA-DPB1, HLA-DQB1, ICAM1, ID2, IFIT3, IGF1, IGFBP7, IL12A, IL32, IL33, IL3RA, IRX5, ITGB4, JUNB, KIF15, KLF2, KMT2E, KRT18, KRT19, KRT6A, LAT, LAYN, LGALS2, LTBP1, LYL1, LYPD6B, LYZ, MARCKSL1, MATK, MGLL, MGST1, MRC1, MT1M, MT2A, MX2, MYL2, MZB1, NDFIP2, NDUFV2, NEURL3, NFKBIA, NIBAN3, NLRP3, NME8, NNMT, NOP53, NT5E, OLR1, OSR1, PACSIN1, PAICS, PDE1C, PDE3B, PEAR1, PITX3, PKD2L1, PLA2G5, PMP22, PNISR, POU2AF1, PPP1R14B, PPP2R5C, PRDX4, PSMA4, PTGDR, PTPN20, RAB27A, RAB42, RARRES1, RBP1, RERG, RHEX, RRAGD, RRM2, S100A11, SAMSN1, SCGB2A2, SCN3B, SEMA3F, SERPINB1, SERPINF1, SERPINH1, SLC18A2, SLC1A1, SLC39A14, SNRPD1, SORBS2, SOX15, SPIC, STC2, STXBP6, SYNGR2, TAL1, TAMALIN, TCN2, TEK, TENT5C, TFF3, TGM2, TIMM8A, TLE5, TMEM47, TNFAIP6, TNFRSF21, TPM2, TPMT, TREML1, TROAP, TSHR, TXK, TYMS, VAMP5, WNT4, YWHAB, YWHAH, ZFP36L2
Column: Table_1.xlsx-Sheet1-Unnamed_1
Caption: unique cell type while the latter can occur in multiple diverse cell types ( **Supplementary Table S1**)  Click here for additional data file

Genes (218): ACKR3, ADAMTS4, ADGRL4, AEBP1, AFAP1L1, AKAP12, ANGPTL2, ANKRD12, ANXA3, AP3M2, APOBEC3G, ARHGAP22, ARHGDIB, ARL3, ATOX1, ATP1B3, ATP5MC3, AVPR1A, BCL6B, BGN, BLVRB, C1QC, C1R, C2CD4B, CCDC80, CCL19, CCL3, CCL4L2, CCL8, CD33, CD3G, CD52, CD81, CD83, CDCA3, CDK1, CGNL1, CKAP2L, CKLF, COBLL1, COL16A1, COL27A1, COL3A1, COL4A2, COL5A1, COPZ2, CORO1A, COX7A1, CREG1, CRTAM, CTSH, CUX2, CXCL10, CXCL9, CXXC4, CYTIP, DNPH1, DSP, DYNLT1, EPB41, ERG, ESCO2, F5, FBP1, FCGR3A, FCRL5, FKBP10, FN1, FOS, FPR3, FTL, FXYD3, GADD45B, GALM, GAPDH, GAPT, GCGR, GCSAML, GPX8, H1-3, HCST, HERC5, HEXA, HLA-DRB5, HMGB3, HSPD1, ID1, IFI16, IGFBP4, IGFBP5, IRX6, ISLR, ITGA1, JUND, KCNMA1, KIT, KLF5, KLHDC7B, KLRD1, KRABD1, KRT8, LAMP5, LCK, LDLRAD4, LIMA1, LINGO1, LRRC25, MAF, MAGEH1, MAP2K3, MCAM, MECOM, MGP, MMP2, MMRN1, MND1, MNDA, MS4A7, MYL9, MYLK, MYZAP, NAMPT, NCOR2, NECTIN2, NKG7, NOVA2, NPAS2, NT5DC2, P2RY13, P2RY6, PAK1, PCDH17, PCDH18, PDGFRA, PILRA, PIM3, PLA1A, PLAUR, PLCB1, PLD3, PLEK, POMP, PPIA, PPM1N, PTCRA, PTMS, PYHIN1, RAB10, RAB25, RAB32, RAI14, RAMP2, RAPGEF4, RARRES2, RGS10, RHBDL2, RIN2, RIPK2, RSAD2, RUFY3, RUNX3, S100A10, SAMD7, SAMD9, SARAF, SCN9A, SCNN1B, SELENOM, SEPTIN7, SFRP1, SHC4, SIT1, SLC25A48, SLC2A5, SLC39A10, SLCO2B1, SLPI, SMAD9, SMO, SMPDL3A, SMPDL3B, SOCS3, SOX18, SOX9, SP6, SSPN, STAT1, STMN1, SUCNR1, TCF4, TCF7, THAP10, TMEM54, TNFRSF18, TNFSF13B, TNNT2, TNXB, TPI1, TPSD1, TPSG1, TPT1, TREM1, TSC22D3, TSPAN12, TSPAN15, TTLL7, TXN, UBE2T, UGCG, USP54, UTS2, VAT1, VSIG4, ZC3H12D, ZNF462, ZNF683, ZNF860, ZWINT
Column: Table_1.xlsx-Sheet1-Unnamed_2
Caption: unique cell type while the latter can occur in multiple diverse cell types ( **Supplementary Table S1**)  Click here for additional data file

Genes (205): ABHD2, ACKR5, ADGRE5, AKR1A1, ALDH2, ALPL, ANO1, ANO4, ANXA3, ARHGAP29, ARHGDIB, ARID5B, ATOX1, ATP6V0B, BCAR1, BCL2A1, BIRC3, BIRC5, C1S, CALHM6, CALM3, CALML5, CARD16, CAVIN3, CCL18, CCL20, CCL7, CCN2, CD163L1, CD300A, CD300E, CD3E, CD52, CD74, CD86, CD99, CFD, CH25H, CKAP4, CKS2, CLDN5, CLEC4D, CMTM4, CRISPLD2, CRLF2, CSF1, CST3, CTSA, CTSC, CTSH, CXCL14, CYP27A1, DKK3, DLL4, DNASE2B, DUSP5, E2F8, EBI3, ECSCR, EGFLAM, EGR2, ELN, ENTPD1, EPHA2, EPHB3, EPSTI1, EXOC3L2, EZR, FAU, FCGR2A, FCRL2, FOXC2, GBP1, GLRX, GNG11, GPC3, GPNMB, GPR143, GPR84, GZMH, H2BC11, H3C2, HES4, HLA-DMA, HMGN2, ICOS, IFI27, IFNGR2, IGFBP4, IL1B, IL32, IL6, IRF7, IRF8, ISLR, ITGA1, ITGA11, JAK1, KCNH2, KIAA0319L, KIF23, KIFC1, KLF4, KLRC1, KLRF1, KLRG1, KRT14, KRT15, KRT86, LACTB, LAIR2, LGALS1, LIMD2, LOXL1, LRIG3, MAP3K13, MME, MPG, MPP1, MYBL2, MYL6, NAALADL2, NAMPT, NDUFV2, NET1, NFIB, NGF, NMB, NOSTRIN, NPM1, NPNT, OR2B6, PALMD, PCLO, PDE1A, PIEZO2, PIK3R1, PIM3, PLA2R1, PLAAT4, PLAC9, PLAU, PLAUR, PLD4, PLSCR1, PODXL, PPIC, PRRX2, PSAP, PTGS2, PTPRB, RAB13, RAB17, RAB27A, RANBP1, RBP7, REL, RGS16, RUNX1T1, S100A13, S100A4, SAMSN1, SAT1, SCAMP5, SECTM1, SELENOM, SERPINB10, SHE, SLC31A2, SLC45A3, SLC7A2, SLFN5, SMC4, SMCHD1, SMCO4, SMOC2, SNX10, SPARC, SPRN, STEAP1, TBX1, TFCP2L1, TIMD4, TLR7, TM4SF18, TMEM123, TMEM8B, TNFRSF13B, TNFSF10, TNIP3, TOP2A, TP63, TPBG, TPPP3, TPSB2, TPX2, TREM1, TRPC6, TSPAN4, VEGFB, VWA1, WDFY4, WNT5B, ZBED2, ZBTB32
Column: Table_1.xlsx-Sheet1-Unnamed_3
Caption: unique cell type while the latter can occur in multiple diverse cell types ( **Supplementary Table S1**)  Click here for additional data file

Genes (208): ACHE, ACTB, ADCYAP1R1, ADGRF5, APOBEC3A, AQP1, AQP5, ARG2, ASAH1, ATP10D, ATP9A, AURKA, B3GNT7, BASP1, BNC1, C11orf91, C1orf162, C1orf226, C3AR1, CACHD1, CALU, CATSPER1, CAV1, CAVIN3, CBFA2T3, CBR3, CCL3L1, CCNB2, CCR10, CD14, CD24, CD3G, CD40, CD44, CD63, CD69, CD7, CD70, CDH5, CELF5, CENPA, CITED4, CKS1B, CNN3, COL1A1, COL22A1, COL6A1, CPM, CREB3L1, CREG1, CRIP2, CST7, CSTA, CTLA4, CTNNAL1, CTNND2, CTSD, CXCL12, CYB5D1, CYYR1, DDIT4, DEFB1, DIRAS3, DPYSL3, DSC3, DUOX2, DUSP1, DUT, EDNRB, EEF1D, ELF3, EMP2, EPAS1, EPHA3, FAM20A, FBLL1, FCER1G, FCGRT, FOXA3, FXYD5, GATA1, GEM, GNB4, GNG7, GOLM1, GPR84, GZMB, GZMM, HAND1, HBEGF, HCAR2, HCST, HLA-DRA, HMCN1, HSD11B1, HSP90B1, HSPA1A, HYAL2, IBSP, IDH3A, IFI27L2, IFI30, IFITM3, IGLL5, IL17B, IL1A, INSM1, ISG20, KCNJ8, KCNN1, KCTD12, KIF11, LAMA4, LCK, LCP1, LGALS3BP, LMO2, LOX, LPL, LRP5, LRRC38, LYVE1, MAOB, MCTP2, MEF2C, MGST3, MMP11, MMP12, MS4A2, MS4A3, MS4A4A, MTUS1, NDC80, NMB, NR4A1, NR4A2, NTRK2, ODF2L, OR51E1, PAEP, PCDH7, PDCD1, PDCD1LG2, PDGFRB, PERP, PFDN2, PGAM1, PLBD1, PLPPR4, PLTP, PNRC1, PPIC, PPM1K, PRAME, PRMT2, PTAFR, PTCHD1, PTPRF, PYCR1, RAD51AP1, RASD1, RASGRF1, RASSF4, RGS10, RHOJ, RIGI, ROBO4, RPA3, S100A8, SAMD4A, SEC61B, SEMA3C, SERPING1, SGK1, SH2D2A, SH3YL1, SHANK3, SHCBP1, SLAMF8, SOCS2, SOD1, SOD3, SPIB, SPNS2, SRPX, STAC2, SULT1C2, SYNPO2, TCF7, THY1, TNFRSF18, TNFRSF8, TNFSF14, TNS3, TPM1, TRAF4, TTC39C, TUBA1B, TUBB2A, TUBB6, TWIST2, TXN, UCHL1, VAMP5, VCAM1, VSNL1, VWF, ZBTB18
Column: Table_1.xlsx-Sheet1-Unnamed_4
Caption: unique cell type while the latter can occur in multiple diverse cell types ( **Supplementary Table S1**)  Click here for additional data file

Genes (203): AARD, ACP2, ACP5, ACSL1, ADAMTS5, ADAMTS9, ADTRP, AFAP1L2, AKR1A1, ANLN, ANTXR1, ANXA2R, AOC1, ARNT2, ATP5IF1, ATXN1, BARX2, BCAM, BMERB1, BNIPL, C1QB, C3, CA12, CACNB2, CALCRL, CCDC50, CCL4, CCR1, CCR3, CD2, CD274, CD40, CD74, CD9, CELSR2, CENPN, CFH, CHCHD10, CLEC4C, CLMP, CLSPN, COL18A1, COL5A3, COL6A3, COL8A1, CRABP2, CSRNP1, CTSB, CTSE, CYP7B1, DACT1, DERL3, DIPK2B, DNAJB1, DUOXA2, DUSP2, EBF4, EEIG1, EFEMP1, EFNB2, EGLN3, EIF1, EMCN, ENTREP1, EREG, ESAM, ETS1, F2RL3, FAM162B, FASLG, FBLN1, FBLN2, FBN1, FCGR1A, FCGR2B, FOLH1, FXYD3, GFOD1, GGT6, GJA4, GLUL, GNG8, GNLY, GPR65, GPX4, GRB2, GRN, GYS2, GZMK, H2AX, H3-3B, HEXB, HLA-DRB1, HMMR, HPGD, HPSE, HSD17B14, HTRA1, IFI6, IGFL2, IKZF1, IKZF3, IL12B, IL1R2, IL1RN, IL2RB, IL4I1, INSR, JPT1, KIAA1549, KLHDC8B, KRT1, KRT5, LAD1, LAG3, LAP3, LEPROTL1, LHFPL6, LPCAT2, LXN, LYST, MDK, MEOX1, MEST, MLPH, MME, NABP1, NAF1, NAV1, NID1, NINJ1, NLRP3, NOP10, NR2F2, NR4A1, NTS, NUSAP1, PARK7, PASK, PDPN, PERP, PFN1, PKHD1L1, PLVAP, POU3F1, PPA1, PPARGC1A, PPFIBP1, PPP1R15A, PTGDS, PTGES, PTN, PTPRF, PTPRR, PTTG1, RAB11FIP1, RAC2, RAET1G, RAN, RCAN3, RUBCNL, S100A9, SAMD3, SCIMP, SEMA3A, SERPINE2, SF1, SFRP1, SMIM5, SNAP47, SNRPB, SOD1, SOD2, SPACA3, SPARC, SPATS2L, SPOCK2, SPTSSB, SRGN, STX11, SYNPO, TAGAP, TAGLN, TCIM, TK1, TMEM176A, TMEM176B, TMEM255B, TNF, TNFRSF18, TOP1, TPT1, TSPAN7, TUBB2B, TUBB4B, TWIST1, TYROBP, WFS1, WNT2, XAF1, XIRP1, ZNF366, ZNRF3
Column: Table_1.xlsx-Sheet1-Unnamed_5
Caption: unique cell type while the latter can occur in multiple diverse cell types ( **Supplementary Table S1**)  Click here for additional data file

Genes (209): ACOD1, ADAMTS7, ALDH1A1, ALDH1A3, AOX1, AP1S2, ATOX1, ATP6V1F, BCAM, BCHE, BCL2A1, BCL6B, BICC1, BRI3, BTK, BUB1B, C1QB, C5AR1, CAPN12, CAV1, CCL17, CD28, CD34, CD3D, CD72, CD8A, CDCA3, CEBPD, CENPF, CFI, CHMP1B, CHN1, CHST12, CLC, CLEC2B, CLEC7A, CMC1, CMKLR1, CNRIP1, COL3A1, COL6A2, CORO1B, COX5A, CPNE5, CSTB, CTSC, CXCL14, CXCL16, CXCL3, CXCR6, CYBA, DAPP1, DEFB1, DERL3, DLC1, DNAJA1, DUSP2, ECEL1, ECSCR, EEF1A1, EGFL7, ENPP3, EOMES, ESRRG, FAM107A, FDCSP, FGL2, FLT3, FLT4, FOSB, FOXS1, GADD45A, GALNT18, GBP4, GCA, GLT8D2, GNG4, GNG5, GPR171, GSN, GTSE1, HACD1, HDC, HESX1, HIGD1A, HJURP, HLA-DMB, HSP90B1, HTRA3, ID2, ID3, IDO1, IFI44L, IGFBP7, IL32, IL34, INHBA, IRX2, ISG15, JAML, KAZN, KCNS3, KDELR2, KIF2C, KIF4A, KLF10, LAMP3, LEF1, LGALS1, LGMN, LIF, LILRA4, LILRB4, LMAN1, LMCD1, LMO4, LRRN4CL, LTBP2, MAL, MAP1A, MAP2, MBIP, MMRN2, MNDA, MSR1, MYDGF, NAGK, NCAM1, NCR1, NECTIN4, NID2, NME1, NRP2, OLFML3, OLR1, PAMR1, PARP8, PCDH12, PDGFRA, PDPN, PGM5, PHLDA1, PI16, PIK3IP1, PLA2G7, POSTN, PPP1R15B, PROC, PRSS22, PRSS23, PTGES, PTMA, PXDN, RAB44, RGCC, RGS16, RGS2, RIC3, RND3, RNF19A, RNF19B, RNF208, RORA, S100A11, S100A16, S100A2, S100A6, SATB1, SCPEP1, SELENOP, SEMA6A, SERPINB1, SERTAD4, SFN, SH2D4A, SIRPG, SLC15A4, SLC35F3, SLC39A8, SMC6, SNCG, SNX9, SPI1, SPINK2, SSB, STEAP1, SYNE2, SYNPO, TBC1D4, TCL1A, TFPI, TIGIT, TIMD4, TIMP1, TNFAIP3, TNFRSF12A, TPM2, TPSAB1, TRAF1, TRIM29, TSC22D3, TSTD1, TTK, TUBB, TUSC3, TVP23A, VWCE, ZFP36, ZNF585A
Column: Table_1.xlsx-Sheet1-Unnamed_6
Caption: unique cell type while the latter can occur in multiple diverse cell types ( **Supplementary Table S1**)  Click here for additional data file

Genes (204): ABCA8, ADGRD1, ADGRF5, ADGRL3, ANKRD22, ARAP2, ARL5B, ASF1B, ASS1, ATP6V0E1, AURKB, B3GALT1, BATF, C2, CALD1, CALHM6, CAMK4, CAPG, CASP1, CCDC34, CCL2, CCL27, CCL3, CCL8, CCR7, CD2, CD248, CD79B, CDC14A, CDCA2, CDH1, CDH13, CDK6, CDKN1A, CFI, CIB2, CLEC2D, CLIC2, CLU, CNN3, COL12A1, COLEC11, CSF2RB, CSRP2, CTHRC1, CX3CL1, CXCL16, CXCL8, CXCR6, DCN, DDX5, DGKH, DLGAP5, DPT, DRAM1, DUSP2, DUSP4, EGR2, EHF, ENAH, ENG, ENO1, EVL, F12, FAM110D, FANK1, FLT1, FMNL2, FMO1, FRMD6, FST, FSTL1, FXYD7, GATA2, GCH1, GIMAP1, GNG11, GUCY1A2, H1-5, H2AZ2, H4C3, HERPUD1, HPGDS, HS6ST1, HSD11B2, HSPG2, HTATIP2, ICA1, IER2, IGL, IL2RA, ITIH5, ITM2C, JAKMIP1, JCAD, JPT1, JUN, KRT1, KRT17, KRT81, LAG3, LAPTM5, LGALS2, LGALS3, LILRB2, LILRB3, LVRN, LY86, LY96, MAD2L1, MARCHF1, MARCHF3, MCF2L, MCL1, MDFI, MDK, MEDAG, MFAP2, MIA, MRC2, MT1E, MXRA5, NCCRP1, NEK8, NHSL3, NOTCH3, NUDT12, OASL, OLFM2, OSMR, OTOA, PABPC1, PARP14, PDGFRB, PDLIM3, PHACTR1, PILRA, PLEKHD1, PPL, PPP1R9A, PRDX1, PROX1, PSME2, PTGER3, PTGIR, PTK7, PYCARD, RAB20, RAB9A, RALA, RAPGEF5, RETN, RGL1, RMDN3, RNASET2, RND3, RTKN2, S100A12, SERPINB1, SGO2, SHCBP1L, SIRAL2, SIT1, SLC12A3, SLC24A3, SLC43A2, SLCO2A1, SMPD3, SNCG, SNORC, SPOCD1, SQLE, SRGAP3, SRP14, SRRT, ST6GALNAC4, STK4, STXBP6, SVOPL, TDO2, TDRP, TEKT2, TESC, THY1, TIMP2, TIPE3, TMIGD2, TMSB10, TNFAIP2, TNFAIP3, TNFRSF17, TSPAN33, TUBA1C, UACA, UCP2, VAMP8, VIM, WARS1, XBP1, XCL1, YBX3, ZBTB38, ZFP36L2, ZNF471
Column: Table_1.xlsx-Sheet1-Unnamed_7
Caption: unique cell type while the latter can occur in multiple diverse cell types ( **Supplementary Table S1**)  Click here for additional data file

Genes (208): ABI3BP, ACAP1, ADAMDEC1, ADGRG1, ADIRF, AICDA, AIF1, AJUBA, ALDH2, ALDH3A1, ALPK2, AMOTL1, ANKRD22, APOC2, APP, ARHGAP29, ARHGEF15, ATF3, BACE2, BCL11A, BCL2L14, BEX3, BIRC3, C12orf75, CADM1, CADM4, CAVIN1, CCDC88A, CCL4L2, CD163L1, CD300E, CD4, CD44, CDK15, CDKN1B, CDKN3, CENPU, CEP55, CERCAM, CFLAR, CFP, CKAP4, CLDND1, CLEC10A, CLEC7A, COL1A1, COL4A1, CRACD, CSF1R, CTSL, CXCL13, CXCR4, CYGB, CYP1B1, CYSTM1, DAPK2, DDX60L, DLGAP1, DMKN, DPT, DUSP16, ECRG4, EEF1A1, EFHD2, EGFL6, EGR1, EMILIN1, EPCAM, FABP3, FADS1, FASLG, FNDC10, FPR1, FRMD6, GAPDH, GIPC2, GK, GLUL, GM2A, GMFG, GPR155, GPR157, GREM1, H1-5, HIGD1B, HMSD, HOPX, HSPE1, IER2, IFIT2, IFNG, IL13, IRF1, ITM2C, KDM6B, KDR, KIR2DL4, KLHL14, KLRC1, KNL1, KRT7, LAIR1, LAMB3, LIPG, LRP11, LRP12, LRRC17, LRRC26, LST1, LTB, LTBP1, LTC4S, LURAP1L, LYAR, LYPD1, MAFF, MARCHF1, MDK, MELK, MEOX2, MFAP4, MKI67, MMP1, MMP3, MS4A4A, MYCT1, MYL6, N4BP2L2, NCAPG, NCF1, NEXN, NFASC, NFIB, NNMT, NPFFR1, NPL, NR1H3, NR2F2, OCIAD2, OXNAD1, PABPC5, PDE4B, PDIA3, PECAM1, PGF, PGM2L1, PIK3R1, PIMREG, PLA2G2A, PLAT, PLEK, PLEKHO1, PLK1, PPFIBP1, PPM1H, PRF1, PRRX1, PRRX2, PTPRK, PTPRZ1, PVALB, PXDN, RAB3C, RCN1, RELN, RNF130, RNF213, SCARA3, SELL, SERPINB9, SERPINF1, SH2D1A, SH3BGRL3, SHTN1, SIRPA, SLC20A1, SLC25A37, SLC6A17, SOWAHC, SOX18, SPARCL1, SPC25, SPCS1, SSR4, SSUH2, STEAP2, STK17A, SULF1, TBC1D4, TBX2, TBX3, TIE1, TIGIT, TIMP1, TLE2, TM4SF1, TMSB10, TMSB4X, TNFRSF1B, TNFSF9, TREM2, TSPAN2, TUBA1A, TXNDC5, VEGFA, VLDLR, ZFAT, ZG16B
Column: Table_1.xlsx-Sheet1-Unnamed_8
Caption: unique cell type while the latter can occur in multiple diverse cell types ( **Supplementary Table S1**)  Click here for additional data file

Genes (216): ABCC9, ACKR1, ACP2, ADAMTS2, ADGRE2, AFAP1L1, ALOX5AP, ANGPTL4, ANO1, ARHGEF15, ARPC1B, ARPC3, ASAP2, ASIP, ATF5, BMP1, BTG1, C11orf96, C12orf75, C1QBP, CADM1, CAVIN2, CBLB, CCDC102B, CCDC74B, CCL1, CCRL2, CD27, CD79A, CDC42EP5, CDC42SE2, CDH11, CENPE, CENPW, CHI3L1, CMA1, COL1A2, CPVL, CSTB, CTSG, CTSL, CTSZ, CXCL12, CXCL8, CXCL9, DGKA, DOK2, DSG3, DUSP6, ECM1, EEF1E1, EFEMP1, EGFR, ENTHD1, ENTREP1, FBXO27, FCER1G, FCN1, FGL2, FILIP1L, FKBP11, FNDC3B, FNIP2, FOS, FOXM1, FSTL1, FTH1, FZD4, GCC2, GPR183, GRAP2, GSTO1, GSTP1, GYPC, GZMB, HECW2, HINT1, HLA-DMA, HLA-DQA1, HLF, HMGB2, HRH4, HSP90AB1, HTRA4, IGFBP6, IL33R, INKA2, IRF4, JUND, KBTBD6, KDELR3, KLF5, KLRB1, LAIR2, LAMC2, LAPTM4A, LCN1, LGALS7B, LHFPL2, LILRA5, LIMCH1, LMO2, LRP1, LSP1, LURAP1L, MAP3K8, MARCKS, MCAM, METRNL, MLPH, MPEG1, MS4A6A, MT1E, MT1M, MT2A, MTSS1, MXD3, MXRA8, MYDGF, MYL9, NCK2, NFKBIZ, NHERF2, NNMT, NOVA1, NPC2, NR4A3, NRP2, NRXN2, NT5E, NTRK2, NUB1, NUCB2, NUF2, NUPR1, OAZ1, OBSL1, OCLN, OSCAR, P3H3, PBK, PCDH17, PCNA, PDE1A, PFN1, PGAP4, PHEX, PIMREG, PKM, PKMYT1, PKP3, PLS3, PRDX2, PRELID1, PTGIR, PTPN1, PTPRC, PTPRS, RAB30, RAC1, RAMP1, RAMP2, RAMP3, RAN, RCN3, REM1, RNF125, S100A4, S100A9, SAMD12, SCGB3A1, SCN3A, SCT, SDCBP, SEC11C, SELENOS, SLC11A1, SLC2A3, SLCO5A1, SLFN5, SMS, SOCS1, SOD2, SPAG1, SPARCL1, STK17A, SUB1, SYTL3, TBC1D4, TEK, TFPI, TGFBI, THAP2, THBS2, THEMIS2, TIE1, TIGIT, TM4SF1, TMEM150C, TMEM158, TMEM176A, TMEM37, TNNC2, TRAT1, TSPAN15, TSPAN2, TWIST2, TYMP, UBD, VPS37B, VWA5A, WFDC2, WNK2, XCL2, ZC3H12C, ZNF331
Column: Table_1.xlsx-Sheet1-Unnamed_9
Caption: unique cell type while the latter can occur in multiple diverse cell types ( **Supplementary Table S1**)  Click here for additional data file

Paper: PMC8013729 (part 2 of 2)
